Source: Rummagene, which extracts columns of genes from supplementary tables. Genes are given as human symbols even where the study used another organism, and not in the table's order.

Genes (8): ALCAM, CD34, CD44, MCAM, NT5E, PECAM1, PTPRC, THY1
Column: v1.xml-Table_1-Unnamed_0

Paper: PMC4861164
